Paper: PMC12837743
Source: Rummagene, which extracts columns of genes from supplementary tables. Genes are given as human symbols even where the study used another organism, and not in the table's order.

Column: ijbsv22p1440s1.pdf-2-SRRM4
Genes (6): CHGA, CHGB, HPRT1, SOX4, SYP, UGT2B15
